Paper: PMC9886283 (part 54 of 238)
Gene lists read by software from the paper's tables and supplementary files (Rummagene). Names were converted to human gene symbols, whatever the organism studied; row order is not kept.

Column: Table1.XLSX-target_module_up_symbol-Unnamed_229
Caption: Click here for additional data file
Genes (2380): AAK1 AAMDC AAMP ABCC5 ABCC8 ABCD3 ABCE1 ABCF2 ABHD10 ABHD4 ABHD6 ABI1 ACAA1 ACACB ACAD8 ACAP1 ACAT1 ACBD3 ACBD4 ACKR4 ACLY ACO1 ACOT13 ACOT7 ACOT9 ACOX1 ACP5 ACTN3 ACTN4 ACTR10 ADAM10 ADAM17 ADAMTS6 ADAP2 ADAT1 ADCY7 ADD1 ADGRE5 ADGRG2 ADGRL1 ADGRL4 ADH5 ADO ADRA2C ADTRP AFF4 AFG3L2 AGFG1 AGL AGPAT4 AGPAT5 AGR2 AHNAK2 AIFM1 AIMP2 AIP AKAP3 AKR1A1 AKT1 ALAS1 ALDH6A1 ALG12 ALG5 ALG6 ALOXE3 ALPK3 AMD1 AMPH ANAPC10 ANAPC13 ANAPC15 ANAPC5 ANGPTL2 ANKRA2 ANKRD10 ANKRD11 ANKRD12 ANKRD17 ANKRD2 ANKRD26 ANKRD36 ANKRD46 ANO10 ANP32A ANP32E ANPEP ANTKMT ANXA5 ANXA9 AOPEP AP1G2 AP1S2 AP2S1 AP3S1 AP4E1 APBA2 APBB1IP APBB2 APC APEX2 APH1B APLP1 APMAP APOBEC2 APOC1 APPBP2 APPL1 ARF1 ARF5 ARFGAP3 ARHGAP1 ARHGAP11A ARHGAP25 ARHGAP35 ARHGDIB ARHGEF10 ARHGEF15 ARHGEF28 ARHGEF7 ARHGEF9 ARID5B ARL1 ARL2BP ARL4C ARL6IP1 ARL6IP4 ARMC1 ARMC6 ARMC7 ARPC2 ARPC3 ARPC5L ARSA ARSF ARSJ ASAH1 ASB1 ASF1B ASIC2 ASNS ATF3 ATG13 ATG2A ATG3 ATG4B ATIC ATP10B ATP1B3 ATP2A2 ATP2B1 ATP2B2 ATP2C1 ATP5F1D ATP5IF1 ATP5MC2 ATP5PD ATP6AP2 ATP6V0B ATP6V1A ATP6V1F ATP6V1H ATP7A ATRNL1 ATXN1 AURKA AXIN1 AZIN1 B3GAT1 B3GAT3 B4GALT4 B4GAT1 BABAM2 BACE2 BAG2 BAG4 BAHD1 BANF1 BANP BAZ2A BAZ2B BBOF1 BBS9 BBX BCAM BCAN BCL10 BCL2L14 BCL7A BCL7B BCLAF1 BCR BDH1 BEAN1 BECN1 BEGAIN BEX4 BICC1 BIK BIN2 BIRC5 BLCAP BLK BLMH BLNK BLTP1 BLTP2 BLVRA BMERB1 BMI1 BMP4 BMP5 BNC1 BNIP1 BOP1 BPNT2 BRAF BRAP BRCA1 BRD1 BRD2 BRD3 BRD8 BRD9 BRF1 BRF2 BRMS1 BRSK2 BRWD1 BTBD1 BTBD3 BTBD8 BTK BTN2A1 BTN2A2 BTN3A2 BUB1B BUB3 BUD23 BZW1 C10orf88 C12orf43 C19orf53 C1GALT1 C1QTNF1 C1RL C1orf174 C1orf216 C2 C21orf91 C2CD2 C2CD3 C2CD5 C2orf42 C5 C5orf15 CA4 CA5B CAB39 CAB39L CACNA1C CACNA1D CACNA1G CACNA1H CACNB2 CACNB4 CACNG2 CACNG4 CACYBP CALCOCO1 CALR CALY CAMK1G CAMKV CAMSAP2 CAND1 CANT1 CAPNS1 CARD10 CARMIL1 CASC3 CASK CASP10 CASP2 CASP3 CASP5 CASP7 CASQ1 CBFA2T2 CBR1 CBS CBX1 CBX3 CBX5 CCDC22 CCDC28A CCDC59 CCDC69 CCDC92 CCHCR1 CCIN CCL11 CCL2 CCL20 CCL8 CCN1 CCN4 CCN5 CCNA1 CCNA2 CCND1 CCNF CCR4 CCR5 CCT4 CCT7 CCT8 CD151 CD1A CD300C CD320 CD52 CD86 CDC123 CDC14A CDC27 CDC42EP2 CDC5L CDCA4 CDH13 CDH15 CDH4 CDH5 CDK17 CDK2 CDK2AP2 CDK6 CDKL3 CDKN2C CDKN2D CDKN3 CEBPA CEBPG CEBPZ CELSR1 CEMIP2 CEND1 CENPE CENPF CENPN CEP104 CEP162 CEP164 CEP170 CEP290 CEP295 CEP63 CEP70 CERK CERT1 CES1 CFAP20 CFB CFLAR CGRRF1 CHCHD2 CHD3 CHEK2 CHKB CHM CHMP5 CHMP6 CHN1 CHN2 CHORDC1 CHP1 CHPF CHPF2 CHPT1 CHRNA10 CHST12 CHSY1 CIAO3 CIDEA CIITA CIRBP CIRSR CISD1 CKAP5 CKMT2 CKS2 CLCN6 CLDN15 CLDN4 CLDN5 CLDN8 CLEC3B CLIC2 CLINT1 CLIP2 CLK2 CLN3 CLPB CLPP CLPX CLSTN1 CLTA CMC2 CMKLR1 CMTR1 CNBP CNIH4 CNKSR1 CNKSR2 CNN1 CNNM1 CNNM4 CNOT8 CNPY3 CNTN2 CNTNAP2 CNTRL COG2 COL13A1 COL1A1 COL3A1 COL5A2 COL6A1 COL8A1 COL8A2 COLGALT1 COLQ COMMD4 COMMD8 COMMD9 COMP COPB2 COPE COPG1 COPS2 COPS4 COPS7B COPS8 COPZ1 COQ10B COQ2 COQ8A CORIN CORO2B COX17 COX5A COX6B1 COX7A1 COX7B COX8A CPA4 CPSF4 CPTP CPVL CREB3L1 CRELD1 CREM CRLF3 CRMP1 CROCC CROT CRTAP CRY2 CSE1L CSF1 CSF2RA CSNK1D CSNK1G1 CSPG4 CSPG5 CTDSP1 CTH CTNNA2 CTNNAL1 CTNNB1 CTNND2 CTNS CTR9 CTRL CTSD CTSF CTSH CTSL CTSS CUEDC1 CUL9 CWC25 CXCL5 CXCL9 CXCR4 CYB5R1 CYB5R2 CYB5R3 CYB5R4 CYBC1 CYP2D6 CYP46A1 CYP4F11 CYP51A1 CYRIA CYRIB CYTH1 CYTH2 CZIB DAB2 DACH1 DAGLA DBF4 DBF4B DBP DCK DCLK1 DCLK2 DCLRE1B DCPS DCTD DCTN1 DCTN3 DCTPP1 DCX DDI2 DDN DDOST DDR1 DDX19A DDX21 DDX3X DDX42 DDX49 DDX5 DDX52 DDX54 DELE1 DENND2A DENND2B DEPDC5 DFFB DGCR8 DHCR24 DHCR7 DHDDS DHRS12 DHX15 DHX29 DHX30 DHX35 DHX58 DHX8 DICER1 DIPK2B DIRAS3 DKC1 DKK2 DLK2 DMAC2L DMXL1 DMXL2 DNAAF2 DNAH17 DNAH7 DNAJA2 DNAJB1 DNAJB4 DNAJB5 DNAJC1 DNAJC11 DNAJC15 DNAJC2 DNAJC4 DNASE1L1 DNM1 DNM3 DNMT1 DOC2A DOCK5 DOCK6 DPEP1 DPM3 DPY19L1 DRAP1 DRC3 DRG2 DRICH1 DSCAM DSCC1 DSG2 DTL DTX3 DTYMK DUSP1 DUSP11 DUSP12 DUSP14 DUSP3 DUSP4 DUT DVL1 DVL3 DYNC1I1 DYNC1LI2 DYNLRB1 DYNLT3 DYRK1B DZANK1 DZIP1 E2F2 E2F4 EAPP EBP ECD ECE1 ECHS1 ECPAS EDEM1 EDEM3 EEF1AKMT3 EEF1B2 EEF2 EFCAB11 EFHC1 EFHD1 EFR3B EGFL6 EGFR EGR3 EHBP1L1 EHMT2 EIF2D EIF2S2 EIF3E EIF4A2 EIF4B EIF4EBP2 EIF4G2 ELF1 ELF4 ELK1 ELK4 ELL ELMO3 ELOC EMC7 EML1 EML3 ENO1 ENOX2 ENTPD7 ENTREP2 EP400 EPAS1 EPB41L4B EPB41L5 EPHB1 EPHB2 EPHB6 EPM2A EPPK1 ERBB2 ERG28 ERH ERICH1 ERLIN1 ERN1 ERO1A ESPL1 ESRP1 ESYT1 ETFDH ETNK1 ETV3 ETV6 EVC EVL EXOG EXOSC8 EXOSC9 EZH2 F12 FADS1 FAIM FAIM2 FAM107A FAM110B FAM120A FAM193A FAM193B FAM20B FAM216A FAM3C FAM53B FAP FARP1 FARSA FAXDC2 FBN1 FBN2 FBXL12 FBXL7 FBXO11 FBXO28 FBXO9 FCER1A FCGBP FCGR2C FCRL2 FDXR FERMT1 FEZ1 FEZF2 FFAR3 FGF12 FGFR2 FKBP10 FKBP14 FKBP15 FKBP2 FKBP3 FKRP FLII FLNA FLNB FLOT2 FLRT2 FLT1 FLT3LG FLT4 FMNL1 FMO4 FN3KRP FNBP4 FNDC3A FNDC3B FOLR1 FOLR3 FOSL1 FOXF2 FOXI1 FOXJ3 FOXN1 FOXO3 FOXO4 FRAT1 FRK FRMPD4 FRS2 FRY FRYL FSD1 FSTL3 FTH1 FTSJ1 FUBP1 FUCA1 FUS FUT1 FXR2 FZD1 GAA GABRA1 GABRA4 GABRB1 GABRG2 GADD45A GADD45B GAL3ST4 GALNT14 GALNT3 GALT GAN GARRE1 GATA2 GATA6 GCC2 GCFC2 GCHFR GCKR GCLC GDAP1 GDI2 GDPD5 GEMIN4 GET3 GFI1 GFOD1 GFPT1 GFUS GGA2 GGCT GGNBP2 GID4 GID8 GIN1 GINS1 GLE1 GLG1 GLI2 GLOD4 GLRX3 GLRX5 GLT8D1 GLT8D2 GLUD1 GMCL1 GMFB GMPPA GNA14 GNA15 GNAI3 GNB5 GNG10 GNG13 GNG3 GNL2 GNPDA1 GOLGA4 GOLGA7 GOLGB1 GOLIM4 GPATCH8 GPC1 GPC4 GPC5 GPD1L GPER1 GPLD1 GPM6B GPN3 GPNMB GPR107 GPR157 GPR176 GPR22 GPR37 GPR85 GPR87 GPRASP1 GPRASP3 GPRIN2 GRAMD1B GRB10 GREB1L GRIK4 GRIN1 GRN GRPEL1 GRSF1 GRTP1 GRWD1 GSDMB GSR GSTZ1 GTF2B GTF2H5 GUSB H1-2 H2AC18 H2AC25 H2AZ2 H2BC12 H2BC21 H2BC5 H6PD HABP4 HACD1 HACD2 HACL2 HCLS1 HDAC1 HDAC6 HDAC9 HDDC2 HDGF HECA HERC2 HERC6 HERPUD1 HES2 HEY2 HGS HHEX HIC1 HINFP HIP1 HIPK1 HIVEP1 HK1 HK3 HLA-DRA HLX HMBS HMCES HMGA1 HMGA2 HMGB1 HMGCR HMGN1 HMGXB3 HMOX1 HNRNPA3 HNRNPAB HNRNPDL HNRNPF HOOK2 HOXA1 HOXA4 HOXA6 HOXC10 HOXC13 HPCA HPCAL4 HPF1 HPGDS HPN HPS4 HS2ST1 HSBP1 HSF1 HSF2 HSPA12A HSPA14 HSPA1A HSPA6 HSPB3 HSPBAP1 HSPG2 HTR1E HYAL4 HYI HYOU1 IARS1 ICAM3 ICAM5 ICE2 IDE IDUA IER5 IFFO1 IFI27 IFIT1 IFIT2 IFIT3 IFITM2 IFNAR1 IFRD1 IFT20 IFT70A IFT74 IGF2R IGFBP3 IGFBP7 IGHMBP2 IGSF1 IGSF9B IKBKB IKBKE IKZF1 IL13RA1 IL13RA2 IL17RA IL1A IL1B IL1R1 IL1R2 IL23A IL24 IL36R IL36RN ILF2 ILK IMP3 IMPA1 IMPDH2 ING4 INO80B INPP1 INPP4A INPP5D INPP5K INPPL1 INSM1 INTS3 INTS5 IPCEF1 IPO13 IPO5 IPO9 IQCB1 IQSEC2 IQSEC3 IRAK4 IRF1 IRF2BP1 IRF7 ISG15 ISG20 ISYNA1 ITCH ITGA1 ITGA4 ITGA9 ITGB1BP1 ITGB4 ITGB7 ITPR1 JADE1 JADE2 JAK3 JARID2 JCAD JCHAIN JMJD6 JPT1 KALRN KANK2 KANSL2 KARS1 KAT5 KAT7 KAZALD1 KCNA1 KCNAB3 KCNC4 KCNIP1 KCNIP2 KCNJ3 KCNJ6 KCNJ9 KCNK1 KCNK10 KCNK15 KCNN2 KCNN3 KCTD13 KCTD15 KCTD5 KCTD9 KDM4D KDM5A KDM5B KDM6A KDM6B KDSR KHDC4 KHDRBS1 KHDRBS2 KHSRP KIAA0319 KIAA0319L KIAA0513 KIAA0753 KIF17 KIF20B KIF2C KIF4A KIF5A KIFBP KIT KL KLHDC2 KLHL12 KLHL21 KLHL4 KLHL9 KLK1 KLK7 KLRB1 KLRD1 KPNA2 KPNA6 KRT10 KRT17 KRT18 KRT2 KRT31 KRT32 KRT6B KRT9 KTN1 LAGE3 LAIR1 LAMA3 LAMB2 LAMC1 LAMC2 LAMP3 LAPTM4A LARP1 LAT2 LATS1 LAX1 LBR LDAH LDB3 LEF1 LEMD3 LEPR LETMD1 LGALS8 LGMN LGR4 LHCGR LIG1 LILRB4 LIMS1 LIN37 LIN7B LIPA LLGL1 LMBR1L LOXL1 LPAR6 LPGAT1 LPIN2 LRBA LRIG2 LRP10 LRP12 LRP6 LRRC20 LRRC32 LRRFIP2 LRRK1 LRRN2 LSM14B LSM2 LSM3 LSM4 LSM6 LSR LTF LUZP1 LYN LYPLA1 LYRM1 LYST LZTFL1 M6PR MAB21L4 MAD1L1 MAD2L1 MAGOHB MAL MAN2B1 MAN2C1 MAP1B MAP1LC3B MAP2 MAP2K5 MAP3K11 MAP3K5 MAP4K3 MAPK13 MAPK1IP1L MAPK8IP2 MAPK9 MAPKBP1 MAPRE3 MAPT MARCKSL1 MARF1 MBD1 MBD2 MBNL1 MBNL3 MBTPS1 MC4R MCAM MCF2 MCFD2 MCM3 MCM6 MCOLN1 MDC1 MDK MDM2 ME2 MEAF6 MEAK7 MED12 MED14 MED22 MED25 MED4 MED6 MEF2C MELK MEPCE METAP1 METRN METTL1 METTL16 METTL2B MEX3C MGA MGAT2 MGAT4B MGST2 MIA3 MICAL1 MICALL1 MIEF1 MINDY1 MIS18A MKRN1 MKRN2 MKS1 MLEC MLF1 MLH3 MLX MMP1 MMP15 MN1 MNAT1 MNS1 MOCS1 MOG MOGS MOK MOSPD1 MPDZ MPHOSPH9 MPI MPPED1 MPPED2 MPRIP MPST MPZL1 MRFAP1L1 MROH7 MRPL11 MRPL16 MRPL17 MRPL19 MRPL3 MRPL33 MRPL39 MRPL42 MRPL58 MRPS16 MRPS22 MRPS33 MRPS35 MSANTD2 MSH6 MSMO1 MSRA MTA1 MTCH1 MTCH2 MTCL2 MTERF3 MTERF4 MTFR1 MTG1 MTHFD2 MTHFD2L MTMR3 MTNAP1 MTOR MUC5B MUL1 MVK MVP MX2 MYB MYBL1 MYBL2 MYBPC3 MYCBP MYCT1 MYL12B MYLK MYO16 MYO1C MYO5C MYRF MYRIP N4BP2L2 N4BP3 NAALADL1 NAE1 NAGK NAGPA NAIP NALF1 NAP1L2 NAV2 NAV3 NBEAL2 NCAPD2 NCAPG2 NCBP1 NCF4 NCKIPSD NCOA4 NCOR1 NCS1 NCSTN NDC1 NDFIP1 NDNF NDST1 NDST3 NDUFA3 NDUFAF1 NDUFB1 NDUFB2 NDUFB3 NDUFC1 NECAB2 NEDD4L NEIL3 NEK2 NEK4 NELFA NELL2 NEO1 NEU3 NEUROD2 NF1 NF2 NFATC3 NFATC4 NFE2L2 NFIL3 NFKBIB NFKBIE NHLH1 NHLRC2 NIBAN1 NIPA2 NIPAL3 NIPSNAP1 NIPSNAP2 NIPSNAP3B NISCH NIT1 NKX2-2 NME7 NMRK1 NMU NOC3L NOCT NOLC1 NOP2 NOS3 NOTCH1 NOTCH4 NOVA2 NPAS2 NPC1 NPC2 NPEPPS NPHP4 NPIPB3 NPLOC4 NPR3 NPRL3 NR1H2 NR2C2 NR4A3 NR6A1 NRAS NRDC NRGN NRIP3 NRN1 NRXN2 NSA2 NSD3 NSL1 NSMF NSUN6 NT5E NTF3 NTSR2 NUCB2 NUCKS1 NUDT1 NUDT13 NUFIP1 NUP133 NUP205 NUP37 NUP43 NUP58 NUP62 NUP93 NUP98 NUPR1 NXF1 NXF3 NXPE3 NXPH4 OAS2 OAS3 ODF2 ODR4 OGA OGDHL OGFOD2 OLFML3 OMD OPA3 OPTN OR10H3 ORC2 ORM1 OSBP2 OSBPL2 OTUB2 OXR1 OXSM P2RX7 P4HA2 P4HTM PA2G4 PACS1 PACSIN3 PAF1 PAFAH1B3 PAFAH2 PAK1 PAK4 PAK5 PALB2 PANK2 PAQR6 PARK7 PARL PARP1 PARP11 PARP16 PARP3 PARP4 PARVA PASK PBX1 PBXIP1 PCBD1 PCBP4 PCDH1 PCDH7 PCDHB12 PCDHB3 PCDHGA3 PCGF2 PCLO PCSK1N PCYT1A PDE1A PDE4A PDE6B PDE8A PDGFA PDGFC PDHB PDIA5 PDK2 PDK3 PDLIM2 PDP1 PDPK1 PDPN PDS5A PDYN PDZD7 PDZD8 PEMT PEX16 PEX5L PFDN2 PFKFB1 PGAM1 PGAP3 PGD PGK1 PGM3 PGRMC1 PHB1 PHC1 PHC3 PHF24 PHF8 PHGDH PHKG2 PHLDA1 PHLDA3 PHLDB1 PI4KA PIAS2 PIDD1 PIGH PIGL PIK3C2A PIK3CA PIK3IP1 PIK3R3 PILRA PIM2 PIP4K2A PIP4K2B PIP5K1B PIP5K1C PIR PITRM1 PITX1 PLA2G15 PLAG1 PLAUR PLCB3 PLCH2 PLCL2 PLEKHA1 PLEKHB2 PLEKHF2 PLEKHH3 PLEKHJ1 PLEKHM1 PLK1 PLPBP PLPP1 PLSCR3 PLVAP PLXNB3 PMAIP1 PMM2 PMPCB PNN PNP PNPLA2 PNPLA4 POFUT2 POGLUT1 POGLUT2 POLA1 POLB POLD2 POLD3 POLD4 POLDIP3 POLE2 POLR1C POLR2F POMP POP1 POP4 PPA2 PPARD PPAT PPDPF PPFIA2 PPFIA3 PPFIA4 PPIA PPIH PPM1H PPME1 PPP1CA PPP1R10 PPP1R12B PPP1R13B PPP1R14B PPP1R15A PPP1R16B PPP1R37 PPP2R2A PPP2R3C PPP4C PPP4R2 PPP4R3A PPP6R3 PPRC1 PRC1 PRCP PRDM1 PRDM2 PRELID3A PRF1 PRICKLE3 PRKAB2 PRKAG2 PRKAR2A PRKCG PRKCH PRKCQ PRKCZ PRKDC PRKG1 PRMT1 PRMT2 PRMT2IP PROS1 PRPF31 PRPF39 PRPS2 PRR15L PRSS16 PRX PSAP PSEN1 PSMA4 PSMB7 PSMC4 PSMD10 PSMD12 PSMD13 PSMD14 PSMD4 PSMD9 PSME1 PSME3 PSME3IP1 PSME4 PSMG1 PSMG2 PSTPIP2 PTAFR PTBP1 PTBP2 PTCH2 PTDSS1 PTER PTGES PTGES3 PTGS1 PTGS2 PTK2B PTN PTPN11 PTPN12 PTPN21 PTPRH PTPRN PTPRU PTTG1 PUM1 PUM2 PUM3 PUS1 PUS3 PVR PYCARD PYGB QDPR QKI QPRT R3HCC1 RAB11FIP2 RAB17 RAB1B RAB21 RAB25 RAB26 RAB31 RAB33B RAB3GAP2 RAB4A RAB5B RAB5IF RAB6B RABIF RAC1 RACK1 RAD1 RAD51 RAD51C RAD54L RAD9A RAE1 RALGAPA1 RALGAPB RALGDS RAP1A RAPGEF3 RAPGEF5 RARS1 RASA1 RASA2 RASAL2 RB1 RBBP4 RBFOX1 RBFOX2 RBKS RBM38 RBM41 RBM47 RBM5 RBMX2 RBP1 RCC1 RCC1L RCN1 RECQL REEP4 REL RELB RETREG1 RFC2 RFC3 RFC5 RFK RFNG RFPL2 RFX2 RFX3 RGS10 RGS13 RGS3 RGS9 RHBDD3 RHBDF1 RHCE RHEB RHOA RHOD RIC3 RIPK1 RITA1 RNASEH2A RNF10 RNF187 RNF2 RNF34 RNMT RO60 RP2 RPA2 RPA3 RPF1 RPH3AL RPL12 RPL17 RPL19 RPL22 RPL30 RPL34 RPL35 RPL36 RPL36AL RPL37A RPL39L RPL41 RPL6 RPP30 RPP38 RPRD1A RPS14 RPS15A RPS23 RPS29 RPS3A RPS6KA2 RPSA RPUSD2 RRAGB RRAGC RRAGD RRM1 RRP1B RRP7A RRP8 RRS1 RSBN1 RSRC1 RSU1 RTCA RUBCN RUFY1 RUVBL1 RXYLT1 RYBP S100A2 S100B SACM1L SAE1 SAMD4B SAMM50 SAP130 SART3 SASH3 SATB1 SAV1 SCAF8 SCAMP1 SCAMP4 SCAMP5 SCAND1 SCCPDH SCG3 SCN1B SCNN1A SCNN1D SCPEP1 SCRN1 SCRN3 SCYL3 SDF2 SDF2L1 SDF4 SDHB SEC13 SEC14L5 SEC16A SEC23IP SEC24A SEC24D SEC61A1 SEC61B SEL1L SELE SELENOP SELENOT SELL SEMA4D SEMA6B SENP6 SERINC5 SERP1 SERPINB5 SERPINB8 SERPINE1 SERPINH1 SERPINI1 SERTAD3 SESN1 SET SETD4 SF3A1 SF3A3 SF3B5 SGCB SGCD SH3GL2 SH3GL3 SHCBP1 SHLD2 SIGLEC8 SIGMAR1 SIPA1L1 SIRT3 SIRT4 SIRT5 SKIC2 SKP1 SKP2 SLC11A1 SLC12A5 SLC12A6 SLC12A8 SLC17A5 SLC19A2 SLC1A4 SLC1A5 SLC20A1 SLC22A5 SLC24A2 SLC25A1 SLC25A13 SLC25A15 SLC29A2 SLC29A3 SLC31A2 SLC35A3 SLC35B1 SLC35D2 SLC38A10 SLC38A7 SLC39A14 SLC44A4 SLC52A2 SLC6A1 SLC6A11 SLC6A12 SLC6A13 SLC6A6 SLC7A10 SLC7A7 SLC8B1 SLC9A5 SLC9A7 SMAD2 SMAD9 SMARCA4 SMARCA5 SMARCC1 SMARCD2 SMC2 SMC4 SMIM7 SMNDC1 SMO SMURF2 SMYD2 SNAI1 SNAP23 SNAP25 SNAP29 SNAPC1 SNAPC2 SNAPC5 SNCA SNCB SND1 SNED1 SNRK SNRNP200 SNRNP40 SNRPC SNRPD1 SNRPD3 SNRPE SNRPF SNRPN SNW1 SNX13 SNX16 SNX24 SNX6 SOAT1 SOBP SOD1 SOD2 SON SORBS3 SORD SORT1 SOX12 SOX13 SOX15 SOX2 SP100 SP140L SP2 SPAG4 SPAG7 SPAG9 SPATA20 SPCS3 SPG11 SPHK2 SPI1 SPIDR SPINT2 SPR SPRYD7 SPSB1 SPSB3 SPTBN1 SPTBN5 SPTLC2 SPTSSA SPX SQLE SRC SRGAP3 SRI SRPRB SRRD SRRM1 SRRT SRSF1 SRSF3 SRSF4 SS18L2 SSB SSBP1 SSBP2 SSH3 SSRP1 ST13 ST18 ST3GAL1 ST3GAL2 ST3GAL4 ST3GAL5 ST8SIA3 STAP2 STIM1 STIMATE STK10 STK16 STK17A STK17B STK38 STK38L STK4 STMN1 STN1 STOML1 STS STT3A STX12 STXBP1 STYK1 SUGCT SULF1 SULT1A1 SULT1A2 SULT1E1 SUN1 SUN2 SUPT16H SUPT3H SUSD4 SUV39H1 SV2B SYF2 SYK SYNCRIP SYNDIG1 SYNE2 SYNGR3 SYNJ1 SYPL1 SYT1 SZT2 TACC2 TACC3 TADA3 TAF11 TAF2 TAOK2 TARBP2 TARS1 TAS2R16 TASOR TASP1 TATDN2 TBC1D31 TBCD TBCE TBKBP1 TBL1XR1 TBPL1 TBX2 TBXA2R TCEAL2 TCF15 TCIM TCIRG1 TCN2 TCP11L1 TDG TDP1 TEAD3 TECR TEK TEP1 TESK2 TET3 TF TFCP2 TFEC TFG TGFA TGFB2 TGFB3 TGFBR3 THAP7 THBS1 THEM6 THUMPD2 TIAL1 TIMELESS TIMM13 TIMM17B TIMM22 TIMM50 TIMP2 TIMP4 TIPARP TIPIN TK1 TLE3 TLK1 TLL2 TLN2 TM6SF1 TMC6 TMCO1 TMED10 TMED3 TMED5 TMEFF1 TMEM109 TMEM11 TMEM127 TMEM176B TMEM177 TMEM183A TMEM185B TMEM259 TMEM35A TMEM40 TMEM47 TMEM50A TMEM50B TMEM53 TMEM8B TMEM94 TMPO TMPRSS4 TMX1 TMX4 TNC TNFAIP2 TNFAIP3 TNFRSF10D TNFRSF17 TNFSF10 TNFSF14 TNK1 TNNI3 TNS2 TOM1 TOMM22 TOMM34 TOP2A TOR3A TP63 TP73 TPMT TPP1 TPR TPSB2 TPX2 TRA2B TRAF1 TRAIP TRAK1 TRANK1 TRAPPC11 TRAPPC2L TRAPPC6A TRIAP1 TRIB3 TRIM13 TRIM15 TRIM22 TRIM3 TRIM32 TRIM46 TRIM52 TRIM66 TRIM8 TRIP13 TRMO TRMT11 TRMT13 TRMT2A TRPC6 TRPM2 TRPV4 TSC1 TSC22D1 TSC22D3 TSKS TSKU TSNAX TSNAXIP1 TSPAN12 TSPAN6 TSPAN8 TSPOAP1 TSR1 TSR3 TTC13 TTC17 TTC28 TTF1 TTI2 TTK TTLL1 TTPAL TUBA8 TUBB TUFT1 TULP3 TULP4 TUSC2 TUT4 TWF2 TXNDC9 TXNL4A TXNRD1 TXNRD2 TYRO3 TYROBP TYW2 UBA2 UBA7 UBAC1 UBAP2 UBE2A UBE2C UBE2D2 UBE2D4 UBE2J1 UBE2K UBE2L6 UBE2N UBE2Q1 UBE2S UBL3 UBR7 UBXN1 UCHL5 UEVLD UFC1 UFD1 ULBP2 ULK1 UNC13B UNC45A UNG UNKL UPP1 UQCRFS1 URB1 UROS USB1 USP1 USP12 USP13 USP19 USP25 USP27X USP3 USP47 USP6NL USP7 UTP20 UTP25 UTP3 UTRN UVRAG VAMP3 VAPA VAPB VASP VAV3 VDAC2 VDR VEGFB VGLL4 VLDLR VPS11 VPS13C VPS41 VPS4B VPS51 VPS52 VPS72 VPS8 VRK1 VRK2 WASF3 WASHC4 WBP4 WDR12 WDR26 WDR44 WDR45 WDR7 WDR82 WDR91 WDTC1 WFS1 WIF1 WIPF2 WIPI1 WLS WNK1 WNT5B WNT7A WRAP53 WRAP73 WWP2 XAF1 XBP1 XPC XPNPEP1 XPNPEP3 XPO1 XPO4 XRCC5 YAF2 YARS1 YIPF3 YJU2B YME1L1 YPEL5 YTHDF1 YTHDF2 YY1AP1 ZBED2 ZBTB1 ZBTB18 ZBTB3 ZBTB33 ZBTB40 ZBTB44 ZC2HC1C ZC3H14 ZC3H7A ZC3H7B ZC4H2 ZCCHC2 ZCCHC4 ZCWPW1 ZDHHC18 ZDHHC4 ZDHHC7 ZER1 ZFAND6 ZFHX2 ZFHX3 ZFP36 ZFP37 ZHX2 ZKSCAN8 ZMYM2 ZMYND11 ZMYND8 ZNF112 ZNF132 ZNF14 ZNF140 ZNF142 ZNF154 ZNF165 ZNF174 ZNF180 ZNF207 ZNF211 ZNF222 ZNF227 ZNF232 ZNF235 ZNF239 ZNF263 ZNF266 ZNF274 ZNF280B ZNF32 ZNF34 ZNF35 ZNF385D ZNF415 ZNF432 ZNF44 ZNF460 ZNF506 ZNF510 ZNF536 ZNF557 ZNF589 ZNF652 ZNF692 ZNF696 ZNF76 ZNF770 ZNF821 ZNF84 ZNF93 ZPR1 ZSCAN31 ZSCAN32 ZSCAN9 ZWILCH ZXDC ZYX ZZEF1
